Paper: PMC10053618 (part 1 of 10)
Gene lists read by software from the paper's tables and supplementary files (Rummagene). Names were converted to human gene symbols, whatever the organism studied; row order is not kept.

Column: 13073_2023_Article_1169.nxml--HGNC_gene_symbol
Caption: and 47,XXY vs. 46,XY (Table 1). 14 xDEGs overlapped in all three tissues (Table **2**)  Overlapping differentially expressed X chromosomal genes in blood, fat and muscleJPXTSIXXISTAKAP17ACD99DHRSXGTPBP6PPP2R3BSLC25A6ZBED1EIF2S3KDM6APUDPZFX
Genes (11): AKAP17A, CD99, DHRSX, EIF2S3, GTPBP6, KDM6A, PPP2R3B, PUDP, SLC25A6, ZBED1, ZFX

Column: 13073_2023_1169_MOESM3_ESM.xlsx-Table_S1-Unnamed_3; 13073_2023_1169_MOESM3_ESM.xlsx-Table_S1-Unnamed_4
Caption: of sex chromosome number on the X chromosomal expression pattern in blood (Additional file **3**)  Additional file 3: Table S1. X chromosomal DEGs between 45,X vs 46,XX in blood. Table S2. X chromosomal DEGs between 45,X vs 47,XXY in blood. Table S3. X chromosomal DEGs between 45,X vs 46,XY in blood. Table S4. X chromosomal DEGs between 46,XX vs 46,XY in blood. Table S5. X chromosomal DEGs between 47,XXY vs 46,XX in blood. Table S6. X chromosomal DEGs between 47,XXY vs 46,XY in blood. Table S7. X chromosomal DEGs between 45,X vs 46,XX in fat. Table S8. X chromosomal DEGs between 45,X vs 47,XXY in fat. Table S9. X chromosomal DEGs between 45,X vs 46,XY in fat. Table S10. X chromosomal DEGs between 46,XX vs 46,XY in fat. Table S11. X chromosomal DEGs between 47,XXY vs 46,XX in fat. Table S12. X chromosomal DEGs between 47,XXY vs 46,XY in fat. Table S13. X chromosomal DEGs between 45,X vs 46,XX in muscle. Table S14. X chromosomal DEGs between 45,X vs 47,XXY in muscle. Table S15. X chromosomal DEGs between 45,X vs 46,XY in muscle. Table S16. X chromosomal DEGs between 46,XX vs 46,XY in muscle. Table S17. X chromosomal DEGs between 47,XXY vs 46,XX in muscle. Table S18. X chromosomal DEGs between 47,XXY vs 46,XY in muscle. Table S19. Autosomal DEGs between 45,X vs 46,XX in blood. Table S20. Autosomal DEGs between 45,X vs 47,XXY in blood. Table S21. Autosomal DEGs between 45,X vs 46,XY in blood. Table S22. Autosomal DEGs between 46,XX vs 46,XY in blood. Table S23. Autosomal DEGs between 47,XXY vs 46,XX in blood. Table S24. Autosomal DEGs between 47,XXY vs 46,XY in blood. Table S25. Autosomal DEGs between 45,X vs 46,XX in fat. Table S26. Autosomal DEGs between 45,X vs 47,XXY in fat. Table S27. Autosomal DEGs between 45,X vs 46,XY in fat. Table S28. Autosomal DEGs between 46,XX vs 46,XY in fat. Table S29. Autosomal DEGs between 47,XXY vs 46,XX in fat. Table S30. Autosomal DEGs between 47,XXY vs 46,XY in fat. Table S31. Autosomal DEGs between 45,X vs 46,XX in muscle. Table S32. Autosomal DEGs between 45,X vs 47,XXY in muscle. Table S33. Autosomal DEGs between 45,X vs 46,XY in muscle. Table S34. Autosomal DEGs between 46,XX vs 46,XY in muscle. Table S35. Autosomal DEGs between 47,XXY vs 46,XX in muscle. Table S36. Autosomal DEGs between 47,XXY vs 46,XY in muscle
Genes (122): ACOT9, ACSL4, AKAP17A, AMER1, AP1S2, AR, ARHGAP6, ARMCX1, ARMCX6, ARSD, ASMTL, ATG4A, AVPR2, BEND2, BEX3, BMX, C1GALT1C1, CA5B, CCDC120, CCNB3, CD40LG, CD99, CD99L2, CDK16, CLCN5, COX7B, CSF2RA, CTPS2, CUL4B, CXorf38, CXorf65, DGKK, DHRSX, EIF1AX, EIF2S3, EMD, ERCC6L, F8, FAM3A, FANCB, FHL1, GPC3, GPR34, GPRASP1, GTPBP6, HDX, HEPH, HNRNPH2, IDS, IL3RA, KCND1, KDM5C, KDM6A, LANCL3, LAS1L, MAGEE1, MAOA, MAOB, MAP7D2, MBTPS2, MED14, MID2, MORC4, MOSPD2, NAA10, NKRF, NUDT11, NXF3, OFD1, P2RY8, PAK3, PCYT1B, PDK3, PGRMC1, PIN4, PLCXD1, PLS3, PLXNB3, PNPLA4, PPP1R3F, PPP2R3B, PRKX, PRRG1, PUDP, RAP2C, RBBP7, RIBC1, RP2, RPS4X, RPS6KA6, RTL8B, SAT1, SEPTIN6, SH3BGRL, SLC16A2, SLC25A6, SMC1A, SMIM10L2A, SPRY3, STAG2, SUV39H1, SYP, SYTL4, TBC1D8B, TCEAL4, TCEAL9, TMEM164, TSR2, TXLNG, UBA1, USP11, VAMP7, VSIG4, WNK3, XG, ZBED1, ZDHHC9, ZFX, ZNF275, ZNF711, ZRSR2, ZXDB

Column: 13073_2023_1169_MOESM3_ESM.xlsx-Table_S2-Unnamed_3; 13073_2023_1169_MOESM3_ESM.xlsx-Table_S2-Unnamed_4
Genes (151): ACOT9, AKAP17A, ALAS2, AMER1, AR, ARHGAP6, ARHGEF6, ARMCX1, ASMTL, ATP6AP1, ATP7A, BEND2, BEX3, BMX, BRWD3, C1GALT1C1, CA5B, CCNQ, CD40LG, CD99, CD99L2, CDK16, CDKL5, CFP, CSF2RA, CTPS2, CXorf65, DGKK, DHRSX, DKC1, EDA, EDA2R, EIF1AX, EIF2S3, ELF4, ENOX2, ERCC6L, F8, FANCB, FHL1, FUNDC1, GDI1, GNL3L, GPC3, GPR34, GPR82, GRIPAP1, GTPBP6, HEPH, IDS, IKBKG, IL3RA, IL9R, KCND1, KDM5C, KDM6A, KLHL34, LAMP2, LANCL3, LONRF3, MAGEE1, MAGEH1, MAOA, MAOB, MAP7D2, MBNL3, MBTPS2, MCF2, MED14, MID1IP1, MID2, MORC4, MOSPD1, MOSPD2, MTMR1, NAP1L2, NHSL2, NKRF, NLGN3, NUDT11, NXF3, OFD1, OTUD5, P2RY8, PCYT1B, PDK3, PGRMC1, PHKA1, PIN4, PLCXD1, PLS3, PLXNB3, PNMA6A, PNPLA4, PORCN, PPP2R3B, PRKX, PRPS1, PRRG1, PUDP, RAB33A, RADX, RAI2, RBBP7, REPS2, RIBC1, RP2, RPGR, RPS4X, RPS6KA6, RTL5, RTL8B, SAT1, SCML1, SEPTIN6, SH2D1A, SH3BGRL, SLC16A2, SLC25A6, SLC35A2, SMARCA1, SMC1A, SMIM10L2A, SPIN3, SPRY3, STAG2, SUV39H1, SYP, SYTL4, TBC1D8B, TBL1X, TCEAL1, TCEAL4, TFE3, TMEM185A, TMSB15B, TXLNG, USP11, VAMP7, VSIG4, WNK3, XG, XIAP, XK, ZBED1, ZFX, ZNF275, ZNF449, ZNF711, ZRSR2, ZXDB

Column: 13073_2023_1169_MOESM3_ESM.xlsx-Table_S3-Unnamed_3; 13073_2023_1169_MOESM3_ESM.xlsx-Table_S3-Unnamed_4
Genes (90): ACOT9, AKAP17A, ALAS2, AMER1, APOO, AR, ASMTL, ATP7A, BEND2, BEX3, BRWD3, C1GALT1C1, CD99, CD99L2, CDKL5, CLIC2, CSF2RA, CTPS2, DDX3X, DGKK, DHRSX, EDA, EDA2R, F8, FAM156B, GDI1, GK, GPR173, GPR34, GRIPAP1, GTPBP6, HTATSF1, IDS, IL3RA, KCND1, KDM6A, LANCL3, LAS1L, MAGEH1, MAOB, MBTPS2, MID2, MOSPD2, MSL3, NLGN3, NUDT11, OPHN1, OTUD5, P2RY8, PDK3, PDZD4, PIR, PLCXD1, PLXNB3, PORCN, PPP2R3B, PRRG1, RBBP7, RP2, RPGR, RPS6KA6, SAT1, SH2D1A, SLC16A2, SLC25A6, SMIM10L2A, SPIN3, SPRY3, SYP, TAB3, TAF9B, TBC1D8B, TCEAL1, TCEAL4, TFE3, TMEM164, TMEM255A, TSR2, UBA1, WNK3, XK, ZBED1, ZBTB33, ZFP92, ZNF157, ZNF275, ZNF449, ZNF711, ZXDA, ZXDB

Column: 13073_2023_1169_MOESM3_ESM.xlsx-Table_S4-Unnamed_3; 13073_2023_1169_MOESM3_ESM.xlsx-Table_S4-Unnamed_4
Genes (36): ARSD, CA5B, CD99, CDK16, CXorf38, DDX3X, DGKK, EIF1AX, EIF2S3, ERCC6L, HEPH, HTATSF1, KDM5C, KDM6A, MAP7D2, MED14, NAA10, NXT2, OCRL, PLS3, PPP1R3F, PRKX, PUDP, RIBC1, RPS4X, SEPTIN6, SMC1A, TMEM164, TXLNG, UBA1, VAMP7, ZBED1, ZBTB33, ZFP92, ZFX, ZRSR2

Column: 13073_2023_1169_MOESM3_ESM.xlsx-Table_S5-Unnamed_3; 13073_2023_1169_MOESM3_ESM.xlsx-Table_S5-Unnamed_4
Genes (20): AKAP17A, ASMTL, CD99, CTPS2, DHRSX, ENOX2, FUNDC1, GDI1, GTPBP6, IKBKG, P2RY8, PPP2R3B, PRRG1, RADX, RTL8B, SLC16A2, SLC25A6, TCEAL1, TMEM164, ZBED1

Column: 13073_2023_1169_MOESM3_ESM.xlsx-Table_S6-Unnamed_3; 13073_2023_1169_MOESM3_ESM.xlsx-Table_S6-Unnamed_4
Genes (35): AKAP17A, ASMTL, CA5B, CD99, CDK16, CXorf38, DDX3X, DGKK, DHRSX, EIF1AX, EIF2S3, ERCC6L, GTPBP6, HEPH, KDM5C, KDM6A, MAP7D2, MED14, NUDT11, PNPLA4, PPP2R3B, PRKX, PRRG1, PUDP, RPS4X, RTL8B, SEPTIN6, SLC16A2, SLC25A6, SMC1A, SMIM10L2A, TXLNG, ZBED1, ZFX, ZRSR2

Column: 13073_2023_1169_MOESM3_ESM.xlsx-Table_S7-Unnamed_3; 13073_2023_1169_MOESM3_ESM.xlsx-Table_S7-Unnamed_4
Genes (21): AKAP17A, ARSD, ASMTL, ATP1B4, AVPR2, CD99, DHRSX, EIF2S3, ELF4, GTPBP6, KDM5C, KDM6A, P2RY8, PPP2R3B, PUDP, RPS4X, SLC25A6, SMPX, SOWAHD, ZBED1, ZFX

Column: 13073_2023_1169_MOESM3_ESM.xlsx-Table_S8-Unnamed_3; 13073_2023_1169_MOESM3_ESM.xlsx-Table_S8-Unnamed_4
Genes (104): ADGRG2, AIFM1, AKAP17A, ALG13, AMOT, APLN, APOOL, ARAF, ARHGAP4, ARHGEF6, ASB11, ASB12, ASMTL, ATP1B4, ATP7A, BMX, BRWD3, CA5B, CCDC120, CD99, CDK16, CENPI, CHRDL1, COL4A5, COL4A6, CSF2RA, DDX3X, DHRSX, DIAPH2, DKC1, DLG3, DOCK11, EIF1AX, EIF2S3, FAM156A, FAM199X, FMR1, FTSJ1, GLUD2, GPKOW, GPR82, GTPBP6, HCFC1, IL3RA, ITM2A, KDM5C, KDM6A, KLHL34, LAGE3, LRCH2, MAMLD1, MTM1, NAP1L2, NEXMIF, NKAP, NONO, NSDHL, OPHN1, OTUD5, P2RY10, P2RY8, PABPC5, PDHA1, PFKFB1, PHKA1, PHKA2, PLCXD1, PNMA6A, PNPLA4, PPP2R3B, PRPS2, PTCHD1, PUDP, RADX, RBM10, RLIM, RNF128, RPA4, RPS4X, SLC25A6, SLITRK4, SMIM10, SMPX, STARD8, STEEP1, STK26, TAFAZZIN, TBC1D25, TCEANC, TIMM8A, TMSB4X, TRAPPC2, UPF3B, UPRT, USP9X, VEGFD, WDR44, ZBED1, ZC4H2, ZFX, ZMYM3, ZNF280C, ZNF711, ZNF81

Column: 13073_2023_1169_MOESM3_ESM.xlsx-Table_S9-Unnamed_3
Genes (88): AMMECR1, AMOT, ARAF, ARHGAP4, ARHGEF6, ASB11, ASB12, ASMTL, ATP1B4, ATP7A, BRWD3, CD99, CHRDL1, CNKSR2, COL4A5, COL4A6, COX7B, DHRSX, DIAPH2, DOCK11, EFHC2, EIF2S3, FAM156A, FAM3A, FMR1, GLUD2, GPR82, GRIPAP1, GTPBP6, IKBKG, IL3RA, IRAK1, KLHL34, LAGE3, LRCH2, MAMLD1, MID1IP1, MTM1, NAP1L2, NEXMIF, NKAP, NSDHL, OPHN1, P2RY10, P2RY8, PDHA1, PDK3, PFKFB1, PHKA2, PLCXD1, PNMA3, POF1B, PPP1R3F, PRPS2, PTCHD1, RAB9A, RBM10, RBM41, RGN, RHOXF1, RLIM, RP2, RPS4X, RPS6KA3, SLC25A6, SLC9A6, SLITRK4, SMIM10, SMPX, SRPX, STEEP1, STK26, STS, SYAP1, TAFAZZIN, TIMM8A, TMEM164, UPF3B, USP9X, WDR44, ZBED1, ZBTB33, ZCCHC18, ZFX, ZMAT1, ZNF280C, ZNF81, ZXDA

Column: 13073_2023_1169_MOESM3_ESM.xlsx-Table_S9-Unnamed_4
Genes (89): AMMECR1, AMOT, ARAF, ARHGAP4, ARHGEF6, ASB11, ASB12, ASMTL, ATP1B4, ATP7A, BRWD3, CD99, CHRDL1, CNKSR2, COL4A5, COL4A6, COX7B, DHRSX, DIAPH2, DOCK11, EFHC2, EIF2S3, FAM156A, FAM3A, FMR1, GLUD2, GPR82, GRIPAP1, GTPBP6, IKBKG, IL3RA, IRAK1, KANTR, KLHL34, LAGE3, LRCH2, MAMLD1, MID1IP1, MTM1, NAP1L2, NEXMIF, NKAP, NSDHL, OPHN1, P2RY10, P2RY8, PDHA1, PDK3, PFKFB1, PHKA2, PLCXD1, PNMA3, POF1B, PPP1R3F, PRPS2, PTCHD1, RAB9A, RBM10, RBM41, RGN, RHOXF1, RLIM, RP2, RPS4X, RPS6KA3, SLC25A6, SLC9A6, SLITRK4, SMIM10, SMPX, SRPX, STEEP1, STK26, STS, SYAP1, TAFAZZIN, TIMM8A, TMEM164, UPF3B, USP9X, WDR44, ZBED1, ZBTB33, ZCCHC18, ZFX, ZMAT1, ZNF280C, ZNF81, ZXDA

Column: 13073_2023_1169_MOESM3_ESM.xlsx-Table_S10-Unnamed_3
Genes (142): ABCB7, ABCD1, AKAP17A, AMMECR1, AMOT, ARAF, ARHGAP4, ARHGEF6, ARSD, ARX, ASB11, ATG4A, ATP1B4, ATP7A, AVPR2, BCLAF3, BEND2, BGN, CA5B, CASK, CCDC120, CCDC160, CCDC22, CDK16, CDKL5, CFAP47, CHST7, CLCN5, CNKSR2, COL4A5, CUL4B, DIAPH2, DIPK2B, DKC1, DNASE1L1, DOCK11, EFHC2, EFNB1, ELK1, F8A1, FAM156A, FAM199X, FAM3A, FGD1, FGF16, FMR1, GABRE, GDI1, GRIPAP1, GTPBP6, HCFC1, IKBKG, IL9R, IRAK1, JADE3, KDM5C, KDM6A, KLHL13, KLHL15, KLHL34, LAGE3, MAGED4B, MECP2, MID1IP1, MMGT1, MORF4L2, MOSPD1, MOSPD2, MTM1, MTMR1, MXRA5, NBDY, NEXMIF, NHS, NLGN3, NSDHL, OPHN1, PABPC5, PCSK1N, PDHA1, PDK3, PDZD4, PFKFB1, PHEX, PHF6, PHKA2, PIGA, PLP1, PNMA3, PNPLA4, POF1B, POLA1, PPP1R3F, PPP2R3B, PRICKLE3, PRPS2, PSMD10, PUDP, PWWP3B, RAI2, RBBP7, RBM10, RBM3, RHOXF1, RLIM, RNF113A, RNF128, RP2, RPS6KA3, RTL8C, SH2D1A, SLC9A6, SLITRK4, SMPX, SMS, SOWAHD, SRPX, STAG2, STARD8, STEEP1, STK26, STS, SYAP1, TAF9B, TAFAZZIN, TFE3, TMEM164, TMSB4X, UBA1, UBL4A, USP9X, VBP1, WDR13, WDR44, WDR45, WWC3, ZBTB33, ZCCHC18, ZNF280C, ZNF81, ZXDA, ZXDB

Column: 13073_2023_1169_MOESM3_ESM.xlsx-Table_S10-Unnamed_4
Genes (142): ABCB7, ABCD1, AKAP17A, AMMECR1, AMOT, ARAF, ARHGAP4, ARHGEF6, ARSD, ARX, ASB11, ATG4A, ATP1B4, ATP7A, AVPR2, BCLAF3, BEND2, BGN, CA5B, CASK, CCDC120, CCDC160, CCDC22, CDK16, CDKL5, CFAP47, CHST7, CLCN5, CNKSR2, COL4A5, CUL4B, DIAPH2, DIPK2B, DKC1, DNASE1L1, DOCK11, EFHC2, EFNB1, ELK1, FAM156A, FAM199X, FAM3A, FGD1, FGF16, FMR1, GABRE, GDI1, GRIPAP1, GTPBP6, HCFC1, IKBKG, IL9R, IRAK1, JADE3, KANTR, KDM5C, KDM6A, KLHL13, KLHL15, KLHL34, LAGE3, MAGED4B, MECP2, MID1IP1, MMGT1, MORF4L2, MOSPD1, MOSPD2, MTM1, MTMR1, MXRA5, NBDY, NEXMIF, NHS, NLGN3, NSDHL, OPHN1, PABPC5, PCSK1N, PDHA1, PDK3, PDZD4, PFKFB1, PHEX, PHF6, PHKA2, PIGA, PLP1, PNMA3, PNPLA4, POF1B, POLA1, PPP1R3F, PPP2R3B, PRICKLE3, PRPS2, PSMD10, PUDP, PWWP3B, RAI2, RBBP7, RBM10, RBM3, RHOXF1, RLIM, RNF113A, RNF128, RP2, RPS6KA3, RTL8C, SH2D1A, SLC9A6, SLITRK4, SMPX, SMS, SOWAHD, SRPX, STAG2, STARD8, STEEP1, STK26, STS, SYAP1, TAF9B, TAFAZZIN, TFE3, TMEM164, TMSB4X, UBA1, UBL4A, USP9X, VBP1, WDR13, WDR44, WDR45, WWC3, ZBTB33, ZCCHC18, ZNF280C, ZNF81, ZXDA, ZXDB

Column: 13073_2023_1169_MOESM3_ESM.xlsx-Table_S11-Unnamed_3; 13073_2023_1169_MOESM3_ESM.xlsx-Table_S11-Unnamed_4
Genes (132): ABCD1, ADGRG2, AMOT, ARAF, ARHGAP4, ARHGEF6, ARSD, ARX, ASB11, ASB12, ASMTL, ATG4A, ATP1B4, ATP6AP1, ATP7A, AVPR2, BCLAF3, BGN, CASK, CCDC120, CCDC22, CD99, CDK16, CFAP47, CHST7, CLCN5, COL4A5, COL4A6, DHRSX, DIAPH2, DIPK2B, DKC1, DNASE1L1, DOCK11, EFNB1, EIF2S3, ELK1, EMD, FAM156A, FAM199X, FAM3A, FGD1, FGF16, FMR1, FTSJ1, GDI1, GLUD2, GNL3L, GPKOW, GPR173, GPR82, HCCS, HCFC1, IKBKG, IRAK1, JADE3, KLHL15, KLHL34, LAGE3, MAGED2, MAGED4B, MCF2, MMGT1, MORF4L2, MOSPD2, MTM1, MTMR1, MXRA5, NAP1L2, NEXMIF, NSDHL, OPHN1, OTUD5, PABPC5, PCSK1N, PDK3, PDZD4, PHF6, PHKA2, PLCXD1, PLP1, PNMA3, PPP1R3F, PPP2R3B, PRAF2, PRICKLE3, PRPS2, PSMD10, PWWP3B, RAP2C, RBBP7, RBM10, RBM3, RLIM, RP2, RPS6KA3, RTL8C, SAT1, SH2D1A, SLC16A2, SLC25A6, SLITRK4, SMPX, SMS, SOWAHD, STAG2, STARD8, STK26, TAF9B, TAFAZZIN, TCEAL8, TCEANC, TIMP1, TMEM164, TMSB4X, UBA1, UBL4A, UPRT, USP9X, WAS, WDR13, WDR44, WWC3, XPNPEP2, ZBED1, ZCCHC18, ZFP92, ZFX, ZMYM3, ZNF182, ZNF280C, ZNF81

Column: 13073_2023_1169_MOESM3_ESM.xlsx-Table_S12-Unnamed_3; 13073_2023_1169_MOESM3_ESM.xlsx-Table_S12-Unnamed_4
Genes (31): AKAP17A, APLN, ARSD, ASMTL, CD99, CSF2RA, DDX3X, DHRSX, EIF1AX, EIF2S3, GRIPAP1, GTPBP6, KDM5C, KDM6A, MCF2, PNPLA4, POF1B, PPP2R3B, PUDP, RADX, RHOXF1, RNF128, RPS4X, SLC25A6, STEEP1, STS, SYAP1, TAFAZZIN, UBQLN2, ZBED1, ZFX

Column: 13073_2023_1169_MOESM3_ESM.xlsx-Table_S13-Unnamed_3; 13073_2023_1169_MOESM3_ESM.xlsx-Table_S13-Unnamed_4
Genes (17): AKAP17A, ARMCX3, ARMCX6, ASMTL, BRWD3, CD99, CHIC1, DHRSX, EIF2S3, GTPBP6, KDM6A, P2RY8, PPP2R3B, PUDP, SLC25A6, ZBED1, ZFX

Column: 13073_2023_1169_MOESM3_ESM.xlsx-Table_S14-Unnamed_3
Genes (142): ABCD1, AIFM1, AKAP17A, ALAS2, AMER1, APOO, ARHGAP6, ARHGEF6, ARHGEF9, ARMCX4, ARMCX6, ASB12, ASMTL, ATG4A, BCAP31, BCLAF3, BEX2, BEX3, BRWD3, CCDC120, CCDC160, CCNQ, CD99, CD99L2, CDK16, CFAP47, CHRDL1, CLDN2, CNKSR2, COL4A5, COX7B, CSF2RA, CUL4B, DCAF12L2, DDX3X, DGKK, DHRSX, DLG3, DOCK11, DRP2, EDA2R, EFHC2, EGFL6, EIF1AX, EIF2S3, EOLA1, F8A1, FGD1, FHL1, FLNA, FRMPD4, FTSJ1, GABRE, GRIPAP1, GSPT2, GTPBP6, GYG2, HCCS, HMGN5, IL1RAPL1, IL3RA, INTS6L, IQSEC2, IRAK1, KCNE5, KDM5C, KDM6A, KIF4A, LDOC1, MAGED4B, MAP7D2, MED12, MID2, MORC4, MSL3, MSN, MTM1, MTMR1, MTMR8, NAA10, NLGN3, OFD1, OGT, P2RY8, PDK3, PDZD11, PGK1, PHF8, PHKA1, PHKA2, PIGA, PLCXD1, PLP1, PLXNA3, PNPLA4, POF1B, PPP2R3B, PQBP1, PRDX4, PRICKLE3, PUDP, RAI2, RBBP7, RBMX, RENBP, RGN, RNF113A, RPA4, RPS4X, SAT1, SCML2, SH3KBP1, SHOX, SLC16A2, SLC25A14, SLC25A6, SLITRK2, SLITRK4, SPIN3, SPRY3, SYAP1, TBC1D8B, TKTL1, TMEM185A, TMEM35A, TMEM47, TMSB15B, TRMT2B, TXLNG, UBA1, UBE2A, UBL4A, UBQLN2, UPRT, USP27X, USP9X, UXT, ZBED1, ZFX, ZNF41, ZNF711, ZRSR2

Column: 13073_2023_1169_MOESM3_ESM.xlsx-Table_S14-Unnamed_4
Genes (142): ABCD1, AIFM1, AKAP17A, ALAS2, AMER1, APOO, ARHGAP6, ARHGEF6, ARHGEF9, ARMCX4, ARMCX6, ASB12, ASMTL, ATG4A, BCAP31, BCLAF3, BEX2, BEX3, BRWD3, CCDC120, CCDC160, CCNQ, CD99, CD99L2, CDK16, CFAP47, CHRDL1, CLDN2, CNKSR2, COL4A5, COX7B, CSF2RA, CUL4B, DCAF12L2, DDX3X, DGKK, DHRSX, DLG3, DOCK11, DRP2, EDA2R, EFHC2, EGFL6, EIF1AX, EIF2S3, EOLA1, FGD1, FHL1, FLNA, FRMPD4, FTSJ1, GABRE, GRIPAP1, GSPT2, GTPBP6, GYG2, HCCS, HMGN5, IL1RAPL1, IL3RA, INTS6L, IQSEC2, IRAK1, KANTR, KCNE5, KDM5C, KDM6A, KIF4A, LDOC1, MAGED4B, MAP7D2, MED12, MID2, MORC4, MSL3, MSN, MTM1, MTMR1, MTMR8, NAA10, NLGN3, OFD1, OGT, P2RY8, PDK3, PDZD11, PGK1, PHF8, PHKA1, PHKA2, PIGA, PLCXD1, PLP1, PLXNA3, PNPLA4, POF1B, PPP2R3B, PQBP1, PRDX4, PRICKLE3, PUDP, RAI2, RBBP7, RBMX, RENBP, RGN, RNF113A, RPA4, RPS4X, SAT1, SCML2, SH3KBP1, SHOX, SLC16A2, SLC25A14, SLC25A6, SLITRK2, SLITRK4, SPIN3, SPRY3, SYAP1, TBC1D8B, TKTL1, TMEM185A, TMEM35A, TMEM47, TMSB15B, TRMT2B, TXLNG, UBA1, UBE2A, UBL4A, UBQLN2, UPRT, USP27X, USP9X, UXT, ZBED1, ZFX, ZNF41, ZNF711, ZRSR2

Column: 13073_2023_1169_MOESM3_ESM.xlsx-Table_S15-Unnamed_3
Genes (82): ABCD1, AIFM1, AKAP17A, APOO, ARHGAP6, ARHGEF6, ARMCX4, ARMCX6, ASB12, ASB9, ASMTL, ATG4A, ATP7A, BCAP31, BRWD3, CCNQ, CD99, CD99L2, CHIC1, CHRDL1, CLDN2, COL4A5, COX7B, DHRSX, DOCK11, DRP2, EGFL6, ERCC6L, FLNA, GABRE, GRIPAP1, GSPT2, GTPBP6, GYG2, HSD17B10, IL1RAPL1, IL3RA, IQSEC2, IRAK1, KCNE5, MAGED2, MAP7D2, MID2, MORC4, MSL3, MSN, NAA10, OGT, P2RY8, PDZD11, PGK1, PHKA1, PHKA2, PIR, PLXNA3, POF1B, PPP2R3B, PRDX4, RAI2, RGN, RNF113A, RPA4, SAT1, SCML2, SLC16A2, SLC25A14, SLC25A6, SLITRK4, STEEP1, TCEAL4, TIMM17B, TMEM185A, TMSB15B, TRMT2B, UBE2A, USP27X, UXT, WDR45, ZBED1, ZNF41, ZNF449, ZNF711

Column: 13073_2023_1169_MOESM3_ESM.xlsx-Table_S15-Unnamed_4
Genes (83): ABCD1, AIFM1, AKAP17A, APOO, ARHGAP6, ARHGEF6, ARMCX4, ARMCX6, ASB12, ASB9, ASMTL, ATG4A, ATP7A, BCAP31, BRWD3, CCNQ, CD99, CD99L2, CHIC1, CHRDL1, CLDN2, COL4A5, COX7B, DHRSX, DOCK11, DRP2, EGFL6, ERCC6L, FLNA, GABRE, GRIPAP1, GSPT2, GTPBP6, GYG2, HSD17B10, IL1RAPL1, IL3RA, IQSEC2, IRAK1, KANTR, KCNE5, MAGED2, MAP7D2, MID2, MORC4, MSL3, MSN, NAA10, OGT, P2RY8, PDZD11, PGK1, PHKA1, PHKA2, PIR, PLXNA3, POF1B, PPP2R3B, PRDX4, RAI2, RGN, RNF113A, RPA4, SAT1, SCML2, SLC16A2, SLC25A14, SLC25A6, SLITRK4, STEEP1, TCEAL4, TIMM17B, TMEM185A, TMSB15B, TRMT2B, UBE2A, USP27X, UXT, WDR45, ZBED1, ZNF41, ZNF449, ZNF711

Column: 13073_2023_1169_MOESM3_ESM.xlsx-Table_S16-Unnamed_3; 13073_2023_1169_MOESM3_ESM.xlsx-Table_S16-Unnamed_4
Genes (55): APOO, ARHGAP4, ARMCX3, ARMCX4, ASB12, ATP11C, BCAP31, CCNQ, CD99, CHIC1, CLDN2, CXorf38, DDX3X, DHRSX, EGFL6, EIF1AX, EIF2S3, ERCC6L, FAM156A, FTSJ1, GABRE, GYG2, HMGB3, HSD17B10, KDM5C, KDM6A, NBDY, NHS, NKAP, PDZD11, PGK1, PHF8, PHKA1, PRDX4, PUDP, RAI2, RBM10, RBM3, RNF113A, SCML2, SH3KBP1, SLC25A5, SSR4, STS, TAF9B, TCEAL4, TCEAL7, TXLNG, UBE2A, WDR44, ZBED1, ZC4H2, ZFX, ZNF449, ZNF711

Column: 13073_2023_1169_MOESM3_ESM.xlsx-Table_S17-Unnamed_3
Genes (63): ACOT9, AIFM1, APOO, ARMCX3, ASB12, ASMTL, ATP11C, BCAP31, BCLAF3, CCDC120, CCNQ, CD99, CFAP47, CHIC1, CLDN2, COX7B, DCAF12L2, DHRSX, EDA2R, FAM156A, FLNA, FTSJ1, GABRE, GK, GTPBP6, HMGB3, IQSEC2, MOSPD1, MTM1, NAA10, NBDY, NKAP, NRK, NSDHL, PDZD11, PGK1, PHF8, PHKA1, PHKA2, POF1B, PRDX4, RAI2, RBM10, RBM3, RGN, RPA4, RPS6KA3, SCML2, SH3KBP1, SLC16A2, SLC25A6, SLITRK2, TAF9B, TCEAL4, TCEAL7, UBE2A, USP27X, UXT, WDR44, ZBED1, ZC4H2, ZNF449, ZNF711

Column: 13073_2023_1169_MOESM3_ESM.xlsx-Table_S17-Unnamed_4
Genes (64): ACOT9, AIFM1, APOO, ARMCX3, ASB12, ASMTL, ATP11C, BCAP31, BCLAF3, CCDC120, CCNQ, CD99, CFAP47, CHIC1, CLDN2, COX7B, DCAF12L2, DHRSX, EDA2R, FAM156A, FLNA, FTSJ1, GABRE, GK, GTPBP6, HMGB3, IQSEC2, KANTR, MOSPD1, MTM1, NAA10, NBDY, NKAP, NRK, NSDHL, PDZD11, PGK1, PHF8, PHKA1, PHKA2, POF1B, PRDX4, RAI2, RBM10, RBM3, RGN, RPA4, RPS6KA3, SCML2, SH3KBP1, SLC16A2, SLC25A6, SLITRK2, TAF9B, TCEAL4, TCEAL7, UBE2A, USP27X, UXT, WDR44, ZBED1, ZC4H2, ZNF449, ZNF711

Column: 13073_2023_1169_MOESM3_ESM.xlsx-Table_S18-Unnamed_3; 13073_2023_1169_MOESM3_ESM.xlsx-Table_S18-Unnamed_4
Genes (28): ACOT9, AKAP17A, AMER1, CD99, DDX3X, DHRSX, EIF1AX, EIF2S3, FGD1, GTPBP6, KDM5C, KDM6A, MTMR8, NAA10, NHS, P2RY10, PPP2R3B, PUDP, RBBP7, RENBP, RGN, SLC16A2, SLC25A6, SMC1A, SYAP1, TXLNG, ZBED1, ZFX
